Paper: PMC6459898
Gene lists read by software from the paper's tables and supplementary files (Rummagene). Names were converted to human gene symbols, whatever the organism studied; row order is not kept.

Column: fphar-10-00328.nxml--Name
Caption: s for melting curve analysis. The sense and antisense primer sequences are given in **Table 1**  Primers used for real-time quantitative PCR (RT-qPCR)GapdhIL6IL1bTnfaIfngIL2IL4IL5IL13
Genes (5): IL13, IL5, IL4, IL2, IL6
